Paper: PMC3491640
Source: Rummagene, which extracts columns of genes from supplementary tables. Genes are given as human symbols even where the study used another organism, and not in the table's order.

Column: v1.xml-Table_I-General_pathway_Complex
Genes (6): CBL, DNMT3A, EED, MPL, SH2B3, SUZ12
